Gene lists read by software from the paper's tables and supplementary files (Rummagene). Names were converted to human gene symbols, whatever the organism studied; row order is not kept.

Genes (15): ACO2, ACSL1, ADH1A, ADH7, ADK, ALAD, ALAS1, ALAS2, ALDH1A1, ALDH1A2, ALDH1A3, ALDH1B1, ALDH2, ALDH3A1, ALDH3A2
Column: CPR-54-e13117-s001.docx-0-ACO1
Caption: study,14and the complete list of these genes encoding the enzymes is included in Table **S1**  Supplementary Material  Click here for additional data file

Genes (15): ALDH9A1, ALOX5, APRT, ASS1, BACE1, CHAT, COX4I1, COX5B, COX6A1, COX6A2, COX6B1, COX6C, DDC, DLD, DLST
Column: CPR-54-e13117-s001.docx-0-ALDH7A1
Caption: study,14and the complete list of these genes encoding the enzymes is included in Table **S1**  Supplementary Material  Click here for additional data file

Genes (15): DTYMK, F2, FBP1, FBP2, G6PC1, G6PC2, G6PD, GAD1, GAD2, GGT1, GNE, GPAM, GPD2, HDC, HK1
Column: CPR-54-e13117-s001.docx-0-DPYD
Caption: study,14and the complete list of these genes encoding the enzymes is included in Table **S1**  Supplementary Material  Click here for additional data file

Genes (15): HK3, HMGCR, HMGCS1, HMGCS2, HSD17B6, HSD3B1, HSD3B2, IMPDH1, IMPDH2, LPCAT2, LTA4H, LTC4S, MYLK, MYLK2, MYLK3
Column: CPR-54-e13117-s001.docx-0-HK2
Caption: study,14and the complete list of these genes encoding the enzymes is included in Table **S1**  Supplementary Material  Click here for additional data file

Genes (15): NAT2, OGDH, OGDHL, PAH, PCK1, PCK2, PIK3C3, PKLR, PKM, PLAT, PLAU, PTGS1, PTGS2, PYGB, PYGL
Column: CPR-54-e13117-s001.docx-0-NAT1
Caption: study,14and the complete list of these genes encoding the enzymes is included in Table **S1**  Supplementary Material  Click here for additional data file

Genes (15): RDH5, REN, RRM1, RRM2, RRM2B, SAT1, SCD, SCD5, SOAT1, SOAT2, SPTLC1, SPTLC2, SQLE, STS, TAT
Column: CPR-54-e13117-s001.docx-0-PYGM
Caption: study,14and the complete list of these genes encoding the enzymes is included in Table **S1**  Supplementary Material  Click here for additional data file

Genes (10): TPH1, TPH2, TYMP, TYR, UCK1, UCK2, UCKL1, UGDH, UGT2B4, XDH
Column: CPR-54-e13117-s001.docx-0-TK1
Caption: study,14and the complete list of these genes encoding the enzymes is included in Table **S1**  Supplementary Material  Click here for additional data file

Paper: PMC8488553
